Paper: PMC11350481
Gene lists read by software from the paper's tables and supplementary files (Rummagene). Names were converted to human gene symbols, whatever the organism studied; row order is not kept.

Column: crc-24-0214_supplementary_table_s1_supps1.docx-0-Supplementary_Table_1_159_genes_identified_near_single-stranded_super-enhancers_associated_with_mesenchymal_cell_state
Genes (31): AHRR, HOATZ, CALR, ACTN4, ANXA13, ARHGEF17, APOA1, AADACL4, CD151, C1QTNF1, C11orf21, APOL3, C11orf68, CLEC4M, BMP1, ATP2B4, A4GALT, ANXA8L1, CD81, CD59, AJUBA, ABHD4, APOL2, CKAP4, ACSF2, ALX4, ACTN1, CDC20B, CFI, ABCC3, CCNO

Column: crc-24-0214_supplementary_table_s1_supps1.docx-0-Supplementary_Table_1_159_genes_identified_near_single-stranded_super-enhancers_associated_with_mesenchymal_cell_state_1
Genes (31): ERRFI1, CTSD, DENND2A, EPHA2, FBLIM1, CREB3L2, FBXO32, FANK1, COL5A1, DOCK2, EPS8L2, FBF1, DUSP1, EXT1, COL1A1, DHRS3, CRYAB, ERICH5, EVA1B, EFHC1, DNASE2, CNIH3, COL18A1, CSPG4, COL6A1, DLX4, COL27A1, EGFR, EFEMP2, DNMBP, EXT2

Column: crc-24-0214_supplementary_table_s1_supps1.docx-0-Supplementary_Table_1_159_genes_identified_near_single-stranded_super-enhancers_associated_with_mesenchymal_cell_state_2
Genes (31): GHRL, JPH2, FOSL1, LUM, GIMAP2, IFI35, FKBP9, LDLRAD2, IRF1, KANK2, GRN, FZD2, KRT18, HIC1, GATA6, KIRREL1, IFITM1, GADD45B, KLF2, MAFK, LGALS3BP, HSPG2, GPNMB, IFITM3, GRB7, IRAK2, HECW1, IGFBP6, KRT8, KLHL38, LTBP2

Column: crc-24-0214_supplementary_table_s1_supps1.docx-0-Supplementary_Table_1_159_genes_identified_near_single-stranded_super-enhancers_associated_with_mesenchymal_cell_state_3
Genes (31): RNF213, MSLN, MYL12A, PITX3, RUNX1, MX1, POLR2L, MSRB3, RIN2, NFIL3, PIEZO1, RAD51B, PDE6G, PGF, SAMD15, P4HB, MYOM1, NID1, PODXL, PDGFA, MYH9, MRC2, MYO1C, MLPH, P4HA2, PLS3, PGGHG, NFKB2, MICALL2, NUAK2, SEMA7A

Column: crc-24-0214_supplementary_table_s1_supps1.docx-0-Supplementary_Table_1_159_genes_identified_near_single-stranded_super-enhancers_associated_with_mesenchymal_cell_state_4
Genes (31): STING1, SGCA, SH3BP2, VMP1, SPDL1, TNS3, TSPAN10, SYNJ2, TFAP2C, SIRPB1, TOR4A, TRAM2, SMARCD3, TMEM184A, TGM2, TSPAN32, SLC16A3, TAGLN, TNFRSF9, TSPAN4, SIRPD, SMAD3, UPK3B, TNS2, SLC9A3, SH3BP4, SIK2, TMEM92, SMIM3, TOM1L2, TLCD2

Column: crc-24-0214_supplementary_table_s2_supps2.docx-0-Supplementary_Table_2_373_genes_identified_near_single-stranded_super-enhancers_associated_with_adrenergic_cell_state
Genes (41): ACVR1B, BMP7, CCM2L, ARID3B, CACNA2D2, ATCAY, B3GALT5, CACNG1, ADAMTSL2, BEGAIN, ATPSCKMT, CDK5R2, CCDC188, BRD3OS, ACTB, ALK, CACNG5, C10orf95, ATP1B1, ABCD2, CCDC92B, CCNA1, ARF3, AQP10, ASPDH, ATP5MK, CBLN1, ANKRD44, ADRA2A, ADORA1, ANKLE1, ACE, ACP4, BTBD17, CCDC121, BCL10, ANK1, BSN, ALLC, CALM2, CDHR2

Column: crc-24-0214_supplementary_table_s2_supps2.docx-0-Supplementary_Table_2_373_genes_identified_near_single-stranded_super-enhancers_associated_with_adrenergic_cell_state_1
Genes (41): DPYSL2, CRABP1, CNGB1, DRD2, DDX25, CHRNA3, COX7A2L, CIB4, CHRNB4, COX4I2, DNAJC5G, CRIP3, CSNK1D, DEGS2, DMTN, DOK4, CLASP1, CELF5, CLPB, CLSTN1, CFAP20, CHST13, CTTN, DIO3, CHRNA2, CRYBA2, DPH2, CNNM2, DNAJB8, CHMP6, CNTN2, CHIT1, DBH, CHST8, DLK1, CHD5, CMPK2, COX17, DPT, DDC, CFAP65

Column: crc-24-0214_supplementary_table_s2_supps2.docx-0-Supplementary_Table_2_373_genes_identified_near_single-stranded_super-enhancers_associated_with_adrenergic_cell_state_2
Genes (41): EML4, DTX1, EML5, DUOXA1, FAM163B, FANCC, GATA2, FOXN4, ESRRG, DUOX1, FBP1, FBXL15, GBGT1, FABP6, FBLL1, GAP43, FAM124A, FOXN3, FNIP1, FAM163A, FGD3, FBXO8, EIPR1, ENHO, CYRIA, FEV, FLII, EPHA8, GLRA3, GNG4, FBXO10, GGA3, FLCN, EXOSC6, FGF17, FGF19, EMC1, GNB1, GAL, FEM1A, GFRA3

Column: crc-24-0214_supplementary_table_s2_supps2.docx-0-Supplementary_Table_2_373_genes_identified_near_single-stranded_super-enhancers_associated_with_adrenergic_cell_state_3
Genes (40): KATNB1, KCNC3, GOLT1A, JPH3, GTPBP3, KCNH6, GPR61, H1-10, ISL1, INTS3, HIP1, ISLR2, HHIPL1, HECTD4, IGSF11, GPR153, HOXD3, KCNK12, HPCAL4, HOXD4, IL20RA, IGFBPL1, GRK3, KCNK3, GRHPR, GRIK3, HOXD1, KCNH4, IQCC, HAND1, HAND2, INSM2, ILK, HPCA, JAKMIP3, GPRIN1, KCNK9, GTF3C2, HK3, IPO13

Column: crc-24-0214_supplementary_table_s2_supps2.docx-0-Supplementary_Table_2_373_genes_identified_near_single-stranded_super-enhancers_associated_with_adrenergic_cell_state_4
Genes (40): LMO2, KPTN, NFASC, MYT1L, KHK, NAPSA, MAP7, N4BP2, KLF1, LSM4, LNPK, NACC1, MFAP3, NMNAT2, NEURL1, KIF3A, NGB, MXI1, MYCBPAP, MSH2, NKIRAS2, KIAA1614, NADK, KLF7, MTA3, SLC68A1, NIFK, LMO1, LOXHD1, MCU, MTSS2, NPTN, NPLOC4, LMAN2, MAP6, NOL10, MGST2, MAST1, KIF1A, LRRC71

Column: crc-24-0214_supplementary_table_s2_supps2.docx-0-Supplementary_Table_2_373_genes_identified_near_single-stranded_super-enhancers_associated_with_adrenergic_cell_state_5
Genes (41): PCDHB6, PURA, PCDHB12, PCDHA1, NTRK1, NT5C1A, PSD, PRR36, PROX1, NRXN2, PDXP, PCDH1, PTPRN, NTNG1, PIK3AP1, PLPPR3, RAB3A, PAK5, PHOSPHO2-KLHL23, PHF13, PLD5, PDE4B, PDE6D, PEAR1, PAXIP1, PAQR6, PHYHIP, PLCH2, PEX7, PPM1G, PRRT4, PTCH1, PRIMA1, PPT1, PRKCZ, PCDHB11, PLA2G1B, PRR29, PDE2A, PDE4C, PGAP1

Column: crc-24-0214_supplementary_table_s2_supps2.docx-0-Supplementary_Table_2_373_genes_identified_near_single-stranded_super-enhancers_associated_with_adrenergic_cell_state_6
Genes (41): SCP2, SGIP1, RUNDC3A, RNF216, ARK2C, RUBCN, RNASEH1, RITA1, SCARA5, SEZ6L, RNF150, SEC14L5, SCN8A, RIMBP2, REEP5, RECK, RPH3A, RHOA, SAMD1, RAP1GAP2, RALGPS1, RSAD2, RPTOR, RHEBL1, RBP7, RAP1GAP, RRM2, RASAL1, RIC3, SHANK1, SGSM1, SCML4, RTBDN, RASSF10, RHBG, SCYL1, RELL2, SCN3B, SHANK2, RGS5, RTL1

Column: crc-24-0214_supplementary_table_s2_supps2.docx-0-Supplementary_Table_2_373_genes_identified_near_single-stranded_super-enhancers_associated_with_adrenergic_cell_state_7
Genes (41): SIL1, ST3GAL3, THADA, SPATS2, SYT7, SLIT1, SLC4A1AP, SZT2, SULF2, SYT13, ST6GALNAC4, SNAP25, SLC30A3, TFCP2L1, SLC8A2, ST8SIA2, STMN4, SURF4, SPMAP2, SLC25A29, SLC39A1, SVOP, SYT11, TBX4, SHF, SLC29A3, SVBP, STXBP1, SYT14, TH, SSTR2, SNCB, SKI, SLC22A7, SWI5, SYT3, SOBP, SPTBN4, SLC35D3, STK40, SRRM3

Column: crc-24-0214_supplementary_table_s2_supps2.docx-0-Supplementary_Table_2_373_genes_identified_near_single-stranded_super-enhancers_associated_with_adrenergic_cell_state_8
Genes (41): TLE6, VSTM2L, TMEM63C, XKR7, ZFHX3, TIPRL, UNC13A, UNC79, VAV3, TSTD2, TRAPPC12, UBA52, UHMK1, ZNF780B, TSPAN18, TMEM63B, ZNF562, UQCRHL, TRMT61B, WASF2, UNC5A, TIGD3, TLN1, TIAM1, ZNF557, TTC9B, TSACC, TMEM198, ZDHHC22, TMEM39A, ZNF74, TMED10, TRAPPC3, TPO, TTBK1, IFT56, ZNF536, TUBA1A, WSCD2, TMEM151B, XRCC5

Column: crc-24-0214_supplementary_table_s3_supps3.docx-0-Supplementary_Table_3_Table_comparing_our_novel_adrenergic_and_mesenchymal_gene_signatures_with_previously_published_signatures
Genes (202): DLX4, CCDC121, HSPG2, CCDC92B, IRAK2, ARHGEF17, ATP5MK, DTX1, ACTB, HIP1, CHST8, GPR153, FBF1, GGA3, ABHD4, ASPDH, NUAK2, CNGB1, CNTN2, CTSD, ALLC, EPS8L2, CCNO, P4HA2, ANXA8L1, CLPB, GFRA3, ATP1B1, CD151, COX4I2, CDHR2, FKBP9, LDLRAD2, HECW1, GRB7, MSLN, DRD2, MLPH, CNNM2, CHMP6, DOCK2, FANCC, GRK3, P4HB, COL18A1, ACE, FAM163B, C10orf95, GATA6, HHIPL1, FLCN, BCL10, FANK1, GBGT1, FLII, CHST13, BEGAIN, GIMAP2, HIC1, GADD45B, FBXL15, APOL3, CDK5R2, ANKRD44, IFI35, CRIP3, DMTN, FEM1A, JPH2, KLF2, ADAMTSL2, CACNG1, MX1, DNASE2, CCM2L, FAM124A, ATPSCKMT, BSN, FBLIM1, HECTD4, COX17, ABCD2, CLSTN1, GOLT1A, CLASP1, FGF19, CHRNB4, NFIL3, MAFK, ALX4, ENHO, GTF3C2, MYO1C, CSNK1D, CSPG4, KRT8, EXOSC6, GPR61, CBLN1, DPH2, GPNMB, MYH9, DIO3, APOL2, BMP1, PDE6G, CHRNA2, EPHA8, ACSF2, EXT2, CYRIA, NFKB2, ARF3, CMPK2, C11orf21, FNIP1, DNAJB8, EMC1, GHRL, LTBP2, DUOX1, ANXA13, A4GALT, AHRR, FBXO10, CD81, CRABP1, DOK4, KRT18, ADORA1, KLHL38, CFAP20, C11orf68, DUSP1, DENND2A, FGF17, EIPR1, DUOXA1, DDX25, EPHA2, ACTN4, DEGS2, HK3, FGD3, FBP1, DPT, CLEC4M, BRD3OS, CHIT1, MSRB3, CIB4, CELF5, FOXN4, CFAP65, ABCC3, HOATZ, CTTN, FOXN3, DNAJC5G, KIRREL1, CDC20B, ACP4, DHRS3, PDGFA, ARID3B, ERICH5, AADACL4, C1QTNF1, EFHC1, CNIH3, FBXO32, MYOM1, CRYBA2, ANKLE1, GLRA3, CALM2, CRYAB, IFITM1, BTBD17, GRHPR, EVA1B, DNMBP, GPRIN1, AQP10, APOA1, GTPBP3, EML5, ADRA2A, MICALL2, CCDC188, CCNA1, PGF, CHD5, CALR, B3GALT5, LGALS3BP, COX7A2L, GRIK3, ANK1, LUM, H1-10, CACNG5

Column: crc-24-0214_supplementary_table_s3_supps3.docx-0-Supplementary_Table_3_Table_comparing_our_novel_adrenergic_and_mesenchymal_gene_signatures_with_previously_published_signatures_1
Genes (152): SAMD15, PRR29, STING1, LMO2, PRRT4, LMAN2, PHYHIP, NPLOC4, RNF216, RHOA, MGST2, TNS3, TNS2, TAGLN, SH3BP2, KCNK3, PDE2A, PHOSPHO2-KLHL23, TFAP2C, PODXL, SIRPD, PRIMA1, TLCD2, PPM1G, MAST1, KPTN, TGM2, RECK, RAP1GAP2, PLCH2, PDE4B, NTNG1, LMO1, PAK5, PTCH1, PHF13, INTS3, PLD5, KCNH6, RALGPS1, KCNK9, MYT1L, RPH3A, NKIRAS2, MSH2, KCNC3, PITX3, ZFYVE28, ISLR2, KIAA1614, RELL2, PCDHB6, RNASEH1, REEP5, PPT1, UPK3B, HOXD4, HPCA, PAXIP1, PLPPR3, RAD51B, RSAD2, PTPRN, LRRC71, RNF213, NADK, PRR36, N4BP2, SIK2, TMEM184A, NGB, RBP7, RASSF10, KATNB1, PGGHG, TMEM92, LNPK, SLC9A3, MAP7, IPO13, TNFRSF9, JAKMIP3, MFAP3, RASAL1, NACC1, SMIM3, SIRPB1, PRKCZ, RAP1GAP, PCDHB11, KHK, RPTOR, MYCBPAP, TOR4A, PCDH1, RIC3, VMP1, KIF3A, SH3BP4, SMARCD3, KCNH4, SGCA, PDE4C, MCU, PEAR1, HPCAL4, HOXD3, NOL10, MTSS2, TSPAN10, TSPAN32, RITA1, KLF1, PEX7, NTRK1, KCNK12, NIFK, NPTN, PDXP, PSD, MTA3, PURA, RAB3A, PAQR6, PIEZO1, TOM1L2, NFASC, ZFPM2, IL20RA, RHEBL1, SEMA7A, NRXN2, IQCC, NAPSA, IGSF11, PROX1, SPDL1, SLC68A1, PIK3AP1, SLC16A3, PCDHA1, ILK, NEURL1, LOXHD1, PGAP1, PLA2G1B, HOXD1, JPH3, PCDHB12, PDE6D, NT5C1A, RHBG

Column: crc-24-0214_supplementary_table_s3_supps3.docx-0-Supplementary_Table_3_Table_comparing_our_novel_adrenergic_and_mesenchymal_gene_signatures_with_previously_published_signatures_2
Genes (125): SYNJ2, SYT11, SHANK2, SOBP, SYT7, ZNF780B, SLC30A3, ZFR2, WASF2, SNCB, SHANK1, ATP2B4, TIGD3, TSTD2, UBA52, SSTR2, ZNF562, CREB3L2, ST8SIA2, SCN8A, ZNF74, KANK2, SGSM1, IGFBP6, ERRFI1, CD59, ST3GAL3, COL1A1, COL6A1, IFITM3, SVBP, SULF2, SCARA5, TRAM2, RTBDN, SURF4, SLC29A3, ZFHX3, TPO, VSTM2L, UQCRHL, SCYL1, SRRM3, SYT3, SPMAP2, SCN3B, SLC8A2, ZNF385C, UNC13A, SLC35D3, ZNF484, FZD2, WSCD2, MRC2, TSPAN4, RTL1, SYT13, TBX4, XRCC5, SLC22A7, SLC25A29, SLC4A1AP, SYT14, ZFP36L1, TMEM63B, TIPRL, COL5A1, TMEM39A, EGFR, COL27A1, TMEM63C, SWI5, TFCP2L1, SEC14L5, SKI, UHMK1, TRMT61B, EXT1, ZDHHC22, SCML4, GRN, PLS3, TRAPPC3, THADA, MYL12A, TLN1, SLC39A1, XKR7, SHF, SCP2, SEZ6L, TTC9B, TMEM151B, TSACC, TSPAN18, AJUBA, POLR2L, ZCCHC24, SGIP1, SAMD1, ST6GALNAC4, ACTN1, TMEM198, RUBCN, RIN2, CFI, SPTBN4, UNC5A, IFT56, SVOP, EFEMP2, SZT2, CKAP4, STK40, TRAPPC12, ZNF557, TLE6, NID1, SIL1, TUBA1A, VAV3, TMED10, TTBK1, SMAD3, SPATS2

Column: crc-24-0214_supplementary_table_s3_supps3.docx-0-Supplementary_Table_3_Table_comparing_our_novel_adrenergic_and_mesenchymal_gene_signatures_with_previously_published_signatures_3
Genes (160): CRISPLD1, RGS5, KIF1A, LSM4, KLF7, ANXA2, COL5A2, C6orf120, A2M, EDNRA, ADAM9, DDC, RNF150, GAL, RIMBP2, CYFIP1, CILP, CETN2, FAM163A, ATP2B1, CRELD2, CNN3, CMTM3, EDEM1, BTN3A2, DNAJC1, DNAJC3, ABRACL, ARHGEF40, GATA2, B2M, ATXN1, CMTM6, ATP1B1, IGFBPL1, CPS1, ACAP2, ANXA1, HAND1, BMP5, CTDSP2, AMMECR1, DLX1, FABP6, TIAM1, ELAVL1, BGN, CBFB, TH, CBLB, ADGRG6, ASPH, CTSB, ANTXR1, COPA, CTNNA1, CCN1, ACADVL, ADGRE5, COL11A1, COL6A2, SLIT1, ARL1, CTSC, EGR3, DLC1, ARL4A, ZNF512, ACTA2, BMP7, CRTAP, CD164, DUSP5, ALK, BAG3, DCAF6, SNAP25, DUSP14, CACNA2D2, ARMCX2, DMD, CYBRD1, CALD1, ANXA5, COL6A3, CFH, NMNAT2, INSM2, CLIC4, DNAJC10, ELF1, CDH11, APP, ESRRG, MAP6, CAPN6, CTSO, RRM2, DUSP6, CSRP1, ALDH1A3, STMN4, ARK2C, CD63, ARPC1B, EML4, ATP10D, CREG1, CCDC80, GNG4, C1orf54, FBLL1, DDR2, CAPN2, GAP43, AEBP1, CHRNA3, ATCAY, ADAMTS5, FEV, ISL1, COL4A2, CXCL12, DPYSL2, COL3A1, CRABP2, ADAM19, CD44, DKK3, MXI1, RUNDC3A, CYP26A1, FBXO8, BNC2, ACVR1B, GNB1, ATP6V0E1, COL4A1, DLK1, ZNF536, ARHGAP1, DPY19L1, DESI2, UNC79, ANXA6, APOE, ATP8B2, FAM241A, STXBP1, C1orf198, BOC, CALU, DSE, EGR1, COL12A1, CPED1, DDOST, DLX2, EHD2, DBH

Column: crc-24-0214_supplementary_table_s3_supps3.docx-0-Supplementary_Table_3_Table_comparing_our_novel_adrenergic_and_mesenchymal_gene_signatures_with_previously_published_signatures_4
Genes (228): CKB, CRMP1, GATA3, FZD7, FILIP1L, ELAVL4, BIRC5, LAMC1, ITGB1, POGLUT3, GDAP1, FUCA2, FLRT2, CDKN3, DNER, CCND1, CETN3, GDI1, EXTL2, GALNT10, ADGRB3, FKBP4, DAPK1, ATP6V1B2, GJA1, GAS2, DPYSL5, GDAP1L1, ARL6IP1, AHSA1, ADCYAP1R1, GRK3, CCNI, AUTS2, TENT5A, ITPR1, KLF6, CDCA5, ANKRD46, KCTD12, ANK2, IL6ST, GPX8, GORAB, GABRR1, HSPB1, FHOD3, H2BC12, FMOD, FNDC3B, CXCR4, BEX1, AP1S2, FSTL1, HOMER1, CCP110, ABCA3, LAMB1, ENDOG, NICOL1, CDC42EP3, CENPV, ENO2, ABCB1, CHGB, FKBP14, L3HYPDH, FZD3, KDELR3, FGFR1, EVA1A, CLASP2, IGF2R, FAXC, CELF2, CEP15, FOXO3, ITM2C, CEP44, IQGAP2, FAM3C, GNG12, EEIG2, GNS, INSIG1, KLF4, ACTL6B, LASP1, BMPR1B, ITPRIPL2, FN1, ERBIN, CDKN2C, GPC6, HLA-B, EXOC5, ATL1, CCSAP, ELAVL2, F2R, ETS1, DNAJB1, AKAP12, EPS8, FAM171B, HIBADH, BEX2, HLA-C, BEND4, CERK, ITM2B, LGALS1, HYOU1, CADM1, NALF1, FAM43A, DACH1, FSD1, GNAI1, JAM3, LAPTM4A, ITGAV, CXADR, GSN, F2RL2, CYFIP2, DTD1, JAK1, HSP90B1, HS3ST3A1, LEPROT, HIPK3, HEXB, FAM107B, CRH, FZD1, EIF1B, HSPA5, ABLIM1, CHGA, CAMSAP1, IGFBP5, KDM5B, DNAJC9, ASRGL1, FAM120A, FAM169A, CENPU, CHML, GGCT, AGTPBP1, GAS1, ADAM22, KCNK2, FIGNL1, FKBP1B, HNMT, FBN1, HLA-F, IL13RA1, CACNA1B, DCX, H2AC6, KIRREL1, IFITM2, EMP1, KDELR2, CYGB, LATS2, EVL, ENAH, HTRA1, ASCL1, EMILIN1, HLX, FLNA, DKK1, ARHGEF7, FAM167A, ELK4, ITGA4, ANP32A, LHX8, FOXM1, HES1, GDPD1, EEF1A2, LAMP1, FAM114A1, GABRB3, CSE1L, ATP6V0E2, GDF15, ACOT7, HLA-A, SINHCAF, ITGA10, ID1, KLF10, GPR137B, CLGN, LIFR, DIABLO, JCAD, ERLIN1, ZFTA, DNAJC6, IFI16, C14orf132, DPYSL3, DDX39A, CCDC167, KIF13A, FIBIN, AKAP1, LHFPL6, NIBAN1, ID3, EYA1, FAT1, CD200, ELAVL3, GCH1, EPHA3, EML6, FBN2, ELK3, DUSP4

Column: crc-24-0214_supplementary_table_s3_supps3.docx-0-Supplementary_Table_3_Table_comparing_our_novel_adrenergic_and_mesenchymal_gene_signatures_with_previously_published_signatures_5
Genes (223): PKIA, GRIA2, PLOD3, PDK1, KIF21A, MSH6, KIF15, PIAS3, JPT1, POSTN, KLHL23, NUSAP1, MAGI3, NELFCD, KLHL13, PLOD2, LSM3, LEPROTL1, PCOLCE2, GPR22, MAP1B, NUF2, NEK7, HES6, RECK, MAPK8, NCOA7, MBNL1, PHTF2, HS6ST2, KLF13, PBX3, PRRX1, MCM7, PPP2R3C, MGAT2, PON2, LTBP1, PARP6, PEG3, LRP10, MGP, NRCAM, KDM1A, NAP1L5, QSOX1, NCAN, LRRC8C, MYRIP, MAPT, PPP1R9A, LRRC17, REST, NFIC, MEOX1, INO80C, PDLIM1, PDIA6, POPDC3, PYGL, PLAGL1, KIF5C, PTPN14, PRDM6, PRC1, RAB29, MYBL2, RAB31, PLSCR1, NEFL, NFIA, H1-10, NBEA, HMGA1, GLDC, MYO5A, MSI2, GLCCI1, MCM6, ICA1, PPM1E, PDIA4, PAPSS2, NPTX2, MGST1, OLFML3, MEST, INSM1, PNMA2, PTN, LIX1L, KLC1, PCDH18, PRCD, NRSN1, MYDGF, LMNA, PLPPR5, GMNN, OGFRL1, MBTPS1, PHLDA3, PDGFC, P4HA1, MYEF2, IGSF3, NPTN, MCM2, MYL12B, MAN2A1, PHPT1, NSG2, L1CAM, NCAM1, NQO1, PALLD, PTBP1, MTCL1, RBMS1, MXRA5, NBR1, HK2, QKI, PIK3R1, MYLIP, MRPL48, NUDT11, MMD, OLFML2A, PRCP, MOB1A, LITAF, NCS1, NPC2, OLFML2B, PTGFRN, GPR27, MANF, PDIA3, PTGER4, LOXL2, NR3C1, PLEKHA2, PXDC1, RAP1B, LMAN1, KIF2A, PRDX4, PEAK1, PLK2, NAPB, OLFM1, NEFM, OLA1, LPP, NANOS1, NID2, LMO3, NES, HEY1, PDE3A, PHOX2A, NET1, PTPRK, NOL4, MICAL2, MBD2, PPT1, LRRTM2, POLB, MAGT1, NPY, LIN28B, NGRN, NANS, PHF21B, PTPRG, PHLDB2, MAP2, GLRX, NOTCH2, PCSK5, PLPP1, PEA15, MAML2, IRS2, PXDN, LIPA, GGH, KIDINS220, RCN1, PPIC, PRDX6, MMP2, PDE7B, CAVIN1, CRACD, PLEKHH2, PROM1, PLSCR4, LUZP1, MANEAL, LYN, HNRNPA0, MYADM, NELL2, MEOX2, RAP1A, KNSTRN, PPIB, INA, PHOX2B, RAB13, PLXDC2, NARS2, NRP1, PHYHIPL, NNAT, OSTC, NSG1, GRB10, PBK, NFIL3

Column: crc-24-0214_supplementary_table_s3_supps3.docx-0-Supplementary_Table_3_Table_comparing_our_novel_adrenergic_and_mesenchymal_gene_signatures_with_previously_published_signatures_6
Genes (197): SLC38A6, SCRG1, SUCLG2, RALGDS, SPARC, TMEM263, RBBP8, RHOJ, TPM1, ZNF738, ZNF91, SLC35G2, SLC30A1, SGK1, STEAP1, TCF7L2, TMEM178B, SERPINE2, TUBB2A, TMEM97, TGFBR2, TUBB6, REC8, UBE2C, RNH1, RGS17, TNFRSF12A, TUBB2B, UCP2, SPARCL1, SPATA20, VRK1, TBPL1, TMED9, SERPINH1, RFC4, TNFRSF1A, RBP1, RGS10, SYDE1, ROBO1, ROR1, TOX2, SLC16A4, WIPI1, SQSTM1, RPS6KA2, TENM4, TIMP1, SIX3, SDCBP, VIM, TMEM108, PRSS3, TMBIM4, TACC2, SEC14L1, SYT4, TMEM87B, TSPAN7, SDC2, ST3GAL6, TUBB3, SOSTDC1, SHC1, TXNDC12, RGL1, TRIL, THSD7A, SATB1, SHD, ZNF195, SYNPO2, SOX11, RNF157, TUBB4B, SLC30A7, RAB33A, TFE3, TPM2, SCG2, STAT1, SNAP91, SCAMP5, SVIL, TCEAL7, SDC4, PRIM1, RRBP1, TNS1, SLC10A4, TNMD, SLC35F5, TMTC4, SLIT3, THBS1, SFT2D2, ZNF24, SNAI2, SCN3A, ZWILCH, SHC3, STRA6, SEMA3C, UGDH, TSPAN13, TNC, TRAM1, TAGLN3, SIX1, SPRY1, SERP2, TRIM5, TSC22D2, ZNF22, TFAP2B, TM9SF2, SSBP4, RHOC, TOR1AIP1, SEL1L3, RAB6B, SLC39A14, RTN1, YAP1, PRPH, TRAP1, SH3BGRL, SETD7, SRPX, RGS3, RUNDC3B, TMEM50A, TMEFF2, SHROOM3, TDG, TFPI, SV2C, SCPEP1, TJP1, SYT1, RBMS3, TUB, STK38L, RANBP1, SOX9, SDF4, RNF144A, PRSS12, RIT1, TPBG, SSR1, RET, SLC38A2, TMOD1, TSC22D3, WLS, TWSG1, UAP1, ZNF704, UBE2T, TMOD2, S1PR3, VCL, SCG3, PTS, SBK1, RTN2, ZNF217, TTC8, SIX4, SPRED1, SKIL, SEMA3F, STMN2, QDPR, WNT5A, SNAP23, STAT3, TGFB1I1, REEP1, SFT2D1, RUFY3, RNFT1, SEC11C, TM4SF1, SPCS3, SPRY4, WWTR1, SURF4, SSR3, ZNF711, TBC1D30, SASH1, RIMS3, SYPL1, RNFT2

Column: crc-24-0214_supplementary_table_s3_supps3.docx-0-Supplementary_Table_3_Table_comparing_our_novel_adrenergic_and_mesenchymal_gene_signatures_with_previously_published_signatures_7
Genes (6): HAND2, ISL1, KLF7, FOSL1, RUNX1, IRF1

Column: crc-24-0214_supplementary_table_s3_supps3.docx-0-Supplementary_Table_3_Table_comparing_our_novel_adrenergic_and_mesenchymal_gene_signatures_with_previously_published_signatures_8
Genes (16): IRF2, GLIS3, BHLHE41, FLI1, PHOX2A, PHOX2B, PRRX1, FOSL2, IRF3, RUNX2, MAFF, NR3C1, GATA3, HAND1, MEF2D, TBX18
